Paper: PMC5655033
Source: Rummagene, which extracts columns of genes from supplementary tables. Genes are given as human symbols even where the study used another organism, and not in the table's order.

Column: ijn-12-7589.nxml--Protein_coding
Caption: pairs, which demonstrated both coexpression and interaction relationships, for advanced analyses. As reported in **Table 2**  List of lncRNA–mRNA coexpression network after interaction analysisMAP2RDH8MPP4SNAP25OPN1MWROM1GPR98TMEM244
Genes (8): ADGRV1, MAP2, MPP4, OPN1MW, RDH8, ROM1, SNAP25, TMEM244
